Paper: PMC12861698
Source: Rummagene, which extracts columns of genes from supplementary tables. Genes are given as human symbols even where the study used another organism, and not in the table's order.

Column: main.nxml-Table_1-Gene_name
Genes (15): PARN, SLFN14, RNASEL, RNASEH2C, PNLDC1, DIS3L2, RNASEH1, RNASEH2A, RNASEH2B, ANG, ELAC2, AGO2, RNASET2, PRORP, DICER1
